Gene lists read by software from the paper's tables and supplementary files (Rummagene). Names were converted to human gene symbols, whatever the organism studied; row order is not kept.

Genes (16): ACHE CCDC141 DCP1A DNAH11 FADS1 FKBP7 FNDC3B GNB4 HCN4 MYH11 MYH6 PJVK PPTC7 SCN10A SHROOM3 SLC35F1
Column: EMS84089-supplement-Supplementary_Table_6.xlsx-A_Heart_Rate-Unnamed_15
Caption: greater than 30% probability of being causal, of which seven (30%) were NKX2-5 ASE-SNVs (**Supplementary Table 6**)

Genes (18): AOPEP ASAH1 ATXN1 CAND2 CEP68 CKS1B GMCL1 HCN4 KCNJ5 KCNN3 KDM1B PCYOX1 SCN10A SPATS2L SYNE2 SYNPO2L TBX5 ZFHX3
Column: EMS84089-supplement-Supplementary_Table_6.xlsx-B_Atrial_Fibrillation-Unnamed_15
Caption: greater than 30% probability of being causal, of which seven (30%) were NKX2-5 ASE-SNVs (**Supplementary Table 6**)

Genes (62): ALDH18A1 ARHGAP24 ARMH3 ASTN2 CAB39L CAMK1D CAMK2D CAVIN4 CC2D2B CNOT1 CRYAB DERL3 DGKB DNAH11 EDN2 EPS15 ESYT2 FAM241B FGF12 FHL2 FOXP1 FREM2 GAREM1 GNAO1 GPATCH2 HAAO KIAA1217 KLHL24 LRCH1 LSM3 MACF1 MCC MICU2 MKLN1 MYBPHL MYH6 MYOCD NR3C1 OBSCN PACSIN2 PAM PDZRN3 PLEC PRKAB2 RCAN2 RYR2 S1PR2 SCN10A SCN5A SH3PXD2A SIPA1L2 SKI SLC12A7 SLC25A26 SLC35F1 STRN THBS3 THRB TMEM182 TPT1 TRPC3 WNT2B
Column: EMS84089-supplement-Supplementary_Table_6.xlsx-C_PR_interval-Unnamed_15
Caption: greater than 30% probability of being causal, of which seven (30%) were NKX2-5 ASE-SNVs (**Supplementary Table 6**)

Genes (14): CAV1 GJA1 GNB4 LRCH1 MYH11 NOS1AP PDE3A PPTC7 SAMD3 SCN10A SETBP1 SH3PXD2A SSBP3 TBX3
Column: EMS84089.nxml--Gene_locus

Paper: PMC6858543
